Paper: PMC11555006
Source: Rummagene, which extracts columns of genes from supplementary tables. Genes are given as human symbols even where the study used another organism, and not in the table's order.

Column: ENE-31-e16473.nxml-TABLE_2-Unnamed_0
Genes (5): HAPLN3 OR56B1 ZNF225 LRTM3 SLC22A10

Column: ENE-31-e16473-s001.xlsx-Table_S2-Table_S2_Distribution_of_1391_variants_in_the_discovery_stage
Genes (845): ADAMTS12 LMNTD2 HKDC1 KBTBD2 UBE3D IFIH1 KRTAP9-2 PMEL CYB5R5 VPS50 NASP CCDC102B ETFB DRC3 DOCK9 NEIL3 TMPRSS15 SPINK5 PAQR9 TRIP6 BSPRY CERS5 TIRAP LRRC56 TMC6 COMMD2 CHSY1 DNASE2B PCDHB9 PLA2G2A AHNAK2 OTUB2 MYO16 ETV1 KIF6 PRICKLE4 CHRFAM7A MORC2 GOLGA8B LRP1 AKR1B10 RASGRP4 ARHGEF10 F13A1 PTPRA CCDC125 SCAF1 RGMA TYW1B ERMARD TRAPPC11 TNS1 ARL5C SACS HSPA9 RAD54L NDUFB7 ZNF414 VEZT SPIRE2 RTN4IP1 CCDC146 TMEM119 OR10G7 CCDC66 LOXL4 LGI4 ACAN DACT2 ZNF225 ZNF614 AHI1 SPATA9 SLC1A5 VSTM1 CABS1 CLIC6 WDR25 ZBTB35 MYCT1 LGMN ABTB3 OR10G4 C10orf71 ZNF768 SSC5D SCUBE1 WDFY4 ACP4 FTHL17 CNTN2 SLC38A8 OSGIN1 ZAN KIAA1210 FRG1 CCDC181 DNAJC30 STEAP2 MYOM3 NAT16 MPP1 FGD6 ACADSB OR10G3 ZNF48 CFAP69 SDC1 C1QTNF9B MUC3A NPAS4 PPP1R12A BTF3 BRD10 ARMC2 AP3D1 BCAN MS4A15 CMYA5 MUC12 SPG11 EPHA10 PKD1L1 ZNF432 AVL9 MSLN FAM184B PDGFRL KIR3DL1 KCNK13 ZNF665 LRTM3 TPSAB1 ELOA USP32 SVIL PDZRN3 BHMT2 ROBO1 TNRC6C ONECUT3 EPHB4 BMPR2 GARIN4 ANKRD36 OR4K17 CCDC185 DHRS7C PRODH2 GPR55 ZKSCAN3 RNASEL SLC45A4 OSGEP FSTL5 OR51A2 ADRB2 F2RL1 SLC25A47 TRIM58 DPEP1 DZIP1 ALDH3A1 BEGAIN FBXW10B RNPEPL1 CYB5A MIA2 DHTKD1 KLK15 PRSS3 AZIN2 ATP5F1B RIOK2 CRLF1 FMNL1 GP6 IFT172 ULBP3 GCN1 PSMD9 ATOH8 KAT7 TLR10 KBTBD12 OSCAR CYS1 EYS CSMD2 H2AC4 ZNF841 SHISA8 SREBF2 C4orf33 EVC2 SPEN MUC16 CYP2A7 MUSK SERPINA1 SUPT20H PRAM1 ADGRE3 TIGD2 RIMS2 SLC25A41 GEN1 ADCY9 ITIH1 ZNF519 ESS2 NPC1L1 AK9 NDUFV3 CDS2 CCDC88C VWA3B CDC45 JSRP1 ERCC6 PPIG NPAT MYO19 CDH2 AFDN ANKRD30BL NUAK2 TBC1D1 ALPK2 ZBED11 SLC22A10 ESYT2 GIMAP2 PRDM12 RESF1 CATSPERB RANBP17 GTPBP4 PSME4 H4C3 CPXM2 OSBPL10 PRR15 RND1 PRB1 TMEM150B KLHL27 CFAP251 DPP6 AKAP12 KHDC1 R3HDM1 KNDC1 POLR2J3 ROS1 LILRB4 RBP5 HEATR1 MRPL47 NMBR MBD3L1 LILRB5 CYP11B2 CHST1 USP13 CNDP2 SEMA4F EXOSC8 ARMS2 IL19 NLN HNRNPCL2 ARHGEF10L ABCC4 NME8 CLEC12A CCDC8 CAMK1D RLN1 SIRT6 EIF3B GNPTAB SLC5A9 OGFR PRSS54 ODF2L PIEZO2 TRAPPC12 TNN SYT9 SLC22A15 VRK1 SVOPL CLCA2 FGFR2 LRP2 DBNDD1 WNK1 HERC2 NHSL3 IMMT TMEM175 PTPRE CEACAM20 PDZRN4 NLRP4 ZBTB4 ANKRD12 TASOR GPATCH8 NLGN2 IL27RA GRM6 A1CF SERPINE1 ODC1 IL1RAPL2 USF3 SPDL1 HJURP SEC16B SLC12A9 AGAP3 MSTO1 DEPDC5 ENO3 ANKRD18A GANC VPS33B ZP2 PKD1L2 KCNN3 ZNF777 FATE1 MROH5 DCAF8L2 PRDM8 OR1S1 FRMD3 ZNF835 ZFYVE28 CCDC40 ING5 MYO10 URB2 PLXNA2 AKAP1 HMCN2 ZNF33B PTGS1 CASZ1 SPN TNS2 HSPA12B PCSK7 CFAP58 POU6F2 MUC5B E4F1 NLGN1 KCNH5 WDR43 HOXB7 TNFAIP8 SAMD1 ARHGEF11 POLR1A CWC22 FRMD6 OR2T27 SP8 PLPP2 GPD1 POTEC TXNDC5 PIK3R3 RASSF7 TTC5 TUBA1C UBR4 PASD1 OR51V1 RANGAP1 TRIO CACNB2 BLZF1 HSPA2 C8orf89 RPF1 FAM149A KIR2DS4 MATN3 TNFRSF10C ANKRD18B TMEM132C BAHCC1 CHAMP1 MAP1B AHCYL2 AFAP1L2 KLHL38 RAB11FIP4 GOLGA8K KCNH4 CNTNAP4 TECTA OR7A10 LANCL3 GRHL2 POLR2B IGSF22 NSL1 DTWD2 KCNK15 RGS2 PVR SLC7A9 FOXF2 ACSBG2 IFIT2 FAM161B TIMELESS NBPF3 FOXO6 WNT8A SPATA31C2 ABCC11 C10orf90 SLC35G4 H1-6 EIF4B CPOX SDK1 RUFY4 SDHA COL4A1 FSIP2 CES4A CASP5 ALPG OR4C5 LRP8 IRF3 HELZ2 JAML HLA-A FCN2 UNC93A SH2D4B NSUN4 DSPP PEAR1 RANBP6 PRKCB LRRC41 ALPP H1-2 KRTAP4-6 SLC35B2 EFHB CIMAP2 HSD17B12 PHF2 ZNF510 ZNF479 CHPT1 FBXO7 KRTAP9-6 GGT6 MYORG TENM4 HOXB3 PALB2 KRTAP29-1 PDE6C RUNX2 FRMD8 DNAH12 PEX14 HSPA6 ASIC1 FHAD1 ZNF83 SIRPB1 AMIGO2 OR11G2 LIPK WDR19 NOD2 PARP1 NEB NRAP GPLD1 MTMR11 ACSL1 MAN2A1 TTLL10 NPNT TMEM86B ADARB2 PPFIBP2 WARS1 FUT8 GSAP FAM220A C1RL NAA38 AP3S1 PTEN ATOSA ACYP2 C8orf74 SLC35F3 SNTG1 SPATA1 AQP7 RP1L1 LIPI MAP3K13 TBX21 KRT33A GPBP1L1 NBPF8 SNX29 DNAH3 MKI67 PRKAG2 GOLGA8O PRCP CTBP2 POGLUT2 OR56B1 NUTM2A CUL3 SPATS1 C7 MAML2 L3MBTL4 MRS2 C1orf53 TMEM64 TWIST1 FAM186A CLCA4 APIP FPR1 GRIN3A ITGAL PDE1C TTN PRKAR2B SLC5A6 MUC17 MX1 JMY ESR1 FCRLA PYCR1 SCN9A ZHX2 NBPF1 KDM6B HSPBP1 ZNF610 ZNF468 OR56A3 DGKA CCL4 LVRN HIVEP1 MFSD6 HSPB7 NCAPD3 UBE4B CBY2 DENND3 ATP11A TMIGD2 COX10 L1TD1 IER5L ADAMTSL4 CAD ATP8B4 MYLK GBP5 ITGA4 SIGLEC5 PKP3 IMPG1 PDHX TLR5 MAST2 TRIM62 SFT2D3 NMRAL1 LCT CSPG4 BUB1B CFAP57 OPRD1 FBRSL1 ACSM2B RSPO3 LCN15 TXNDC2 RBCK1 MAP10 MAPK4 CTH ZNF713 NECTIN4 GDPD5 CTDSPL2 MAN2A2 FZD8 MNX1 CTDP1 KCNG4 PABPC3 CD86 JDP2 ARHGEF25 ANKRD33 ACR OPRPN DHX35 UBE2S IDO2 APELA EMID1 CLCA1 MMP2 SPEG FAT2 KLHL31 COL5A2 CENPF FLG KRI1 GDF15 ADAMTS2 OR2T29 RFX8 GBP3 SMOX TEK NNT RELN AKR7A3 ITGA2B ITSN2 OR4F5 PTPN12 SIRT3 ARID3A RBM19 CAPN8 NES SLC14A2 MINK1 MGAT5B RNASE9 OSBP2 JAG1 CPPED1 SSX2IP ITLN2 ZFHX3 ACO2 NUDT19 DLGAP5 SYNPO2L INO80D JMJD1C BMP8B KRT76 CCL24 TRPM8 OR5K2 BCL11B FXYD3 ANKRD24 RCBTB1 KMT2C UNC45A KRTAP16-1 CARMIL1 DCLRE1B CCDC17 STK33 ZSCAN12 WDR35 OR6C76 DMBT1 FANCD2 TOM1 NPSR1 ZNF331 FAT3 SPRED3 PANK1 TRIM67 ADRA1A ERVV-2 DNAH8 ANKRD36C ANKRD30B ZSWIM6 ATP4A SMG1 TNRC18 HOXC9 ZNF106 NWD1 IRF1 ADAMTS18 KRTAP11-1 CD82 CAPN1 RYK KCNIP4 ZNF727 MAVS STAG1 TSNARE1 MUC4 DRC8 C5 VPS39 ZCCHC2 SLC9D1 RPA1 TGM5 TYRO3 ANKRD7 COL9A3 ICE1 IQSEC1 ATP12A PRAMEF2 FUCA1 AKR7L ATAD3B DMKN RGPD3 OR4C3 AKAP6 DCUN1D2 DHX15 NAV2 MUC6 GOLGA3 PRKAG3 STK31 KRT12 GATA6 GBP6 GFPT2 RRP12 TRIM56 TUBB2A COL16A1 CAND2 PGD ZNF615 NLRP5 MYO3A ACTR8 TICRR OPRK1 PRSS48 HOXC4 DLK1 HDHD5 PSMB4 CEP89 ZNF717 FABP1 PATL2 HTRA1 HAVCR1 THSD7A PLXNC1 TPSB2 KLK1 BACH2 BACE2 SYT8 OSMR ICE2 CYP2D7 KRT7 MYBPC2 HAPLN3 CDC16 MAP3K5 PURG KIAA0586 RAD17 CNTNAP3 CTBS TMEM52 ZWINT MEGF6 IL9R TMEM17 TEX14 POU5F1 VENTX PKHD1 ULK4 IPO11 OPN1SW MEOX2 DNAH17 BMPR1A ADCY10 IPPK CHD5 CRYBG2 OBSCN DPYD MAPK15 IL17REL LILRA1 PGLYRP4 CLEC3B TBXT CEACAM3 CIMAP1C PTPRN2 PNPLA5 BTN3A2 NOTCH2 PLA2G4C ROR2 PER2 SPTLC3 CEP55 TGFBR3 DFFB NSMAF RFPL4A SPOCD1
